Gene lists read by software from the paper's tables and supplementary files (Rummagene). Names were converted to human gene symbols, whatever the organism studied; row order is not kept.

Genes (5): ERBB2 BCL2 ESR1 RB1 PIK3CA
Column: cmar-12-3547.nxml--Mutant_Gene
Caption: in the ctDNA of ABC patients from studies in recent years are summarized in **Table 1**  Selected Studies Detecting Specific Gene Mutations in Recent YearsPIK3CAESR1HER2RB1BCL2

Paper: PMC7244344
